Source: Rummagene, which extracts columns of genes from supplementary tables. Genes are given as human symbols even where the study used another organism, and not in the table's order.

Genes (8): ABCA7, PICALM, AP2A2, APOE, CD2AP, ABCA1, LRP1, APOD
Column: v1.xml-Table_1-GENE_ORTHO_PARALOGUES

Paper: PMC11466711
